Source: Rummagene, which extracts columns of genes from supplementary tables. Genes are given as human symbols even where the study used another organism, and not in the table's order.

Genes (6): CD36, GP2, GP5, GP6, GP9, GTPBP1
Column: bmjopen-2018-028251.nxml--ID
Caption: Nine GPs from different offices (**table 2**)  Participant demographicsGP1GP2GP3GP4GP5GP6GP7GP8GP9

Paper: PMC6502059
